Paper: PMC12316081 (part 2 of 2)
Source: Rummagene, which extracts columns of genes from supplementary tables. Genes are given as human symbols even where the study used another organism, and not in the table's order.

Column: FSB2-35-e21882-s006.xlsx-Adrenal-symbol
Genes (254): NAALADL2, GPR22, KCNJ6, GNGT2, ATP11B, SHISA6, KCNMA1, ZBTB22, RBFOX3, KCTD5, ETFA, KITLG, SRM, EPHA2, MAST4, COQ2, TPK1, EIF3G, FHIT, ZNF518B, RHBDL3, CD4, SLC22A7, ZBP1, CYTH4, FAM107A, VEPH1, UNC5C, CDK5RAP2, LARGE1, GPR12, CLK3, OTUD7A, MLN, ARHGEF28, IRX2, CLYBL, ASIC2, ATP2B2, RIIAD1, CBLIF, SLC49A4, NAT1, VTCN1, ADGRF5, RPS24, SNCA, ZNF618, TRPS1, DCXR, SECTM1, NRCAM, SEMA5B, ZNF804A, AKAP6, IL1A, PTPRE, CCL11, GTF3C4, CRYGS, OMA1, CFAP20DC, HTRA1, STAMBPL1, MIER3, SPATA3, ORM1, ERG, SNRPB2, TTC32, MANSC4, POLN, SMIM28, KCTD3, PTPRN2, RNGTT, KCNU1, CERKL, ZNF554, CLDN23, SEPTIN9, PDE4D, KIF6, TMEM220, PHACTR1, INSYN2B, LRP8, HS6ST1, SSUH2, USP25, MMP24OS, HELZ, COL14A1, PLA2G7, HSD11B1, MLIP, PAXIP1, MARCHF10, DNAH17, GAL3ST1, CHRM2, PCDH8, HAS3, CEP295NL, ARK2C, ZNF366, SYT13, TNFRSF19, SLC25A26, MTHFS, FRAS1, ZBED5, DGCR8, CALM1, SYCE1, OSBPL9, TBX18, DIP2C, KNG1, KIF3B, ZNF263, TRAF5, AKNA, ATXN7, BIN1, MTBP, QDPR, DUSP14, TATDN2, MYL12B, KLF11, CRISPLD1, DEFB4A, XPO5, PLXNA1, SLC39A11, ALPL, BEND5, SCHIP1, PSME4, TRIO, STMND1, OTOL1, PTHLH, RIPPLY3, TREM2, ZNF385D, CAMK1G, IL6ST, DGKG, NUDCD1, ENOPH1, ARHGAP33, PRLR, TEAD1, CTNNA2, KCNMB2, GAD2, RGS6, KBTBD8, NCAM1, PPP2R5E, EBAG9, PRICKLE2, KIF14, YIF1B, PLPP1, DMRTB1, PRRC1, KIF5B, HIVEP3, DYNLL2, NSFL1C, ERN1, LHCGR, F3, DNAJC12, TPCN2, RASA2, MMACHC, KIF7, ASAP2, MICOS10, MIS12, GALNT17, SI, SERP2, ERBIN, MYO10, TCF7L2, KCNJ2, PARP8, CCDC85A, DNAJC19, TLR4, GPR139, RAPGEF5, VPS72, PSMD11, TAF15, RNFT2, CAVIN1, CCM2, RRP1, TMEM132E, MCTP2, NOTCH4, USP36, DTX4, NRSN1, FFAR4, TNC, EYA1, PMP22, SEMA6D, CEP112, ABLIM2, BMAL1, TNFAIP2, GPR160, PKNOX2, IL10RB, ACAN, LCORL, MSI2, ANO4, FN3K, PTK2, HERC1, PGAP3, EDEM1, SUSD1, GNAI1, NLN, FBXO33, BASP1, PGBD1, NTRK3, YPEL2, ZZEF1, USP46, RCAN2, SYNPR, KIF16B, GOLIM4, GALNT18, C1QTNF7, CDH4, SPECC1, KCNJ12, TMEM161B, MAPK9, PIP, LRRN3

Column: FSB2-35-e21882-s006.xlsx-Blood-symbol
Genes (1354): MBOAT1, AJAP1, LMCD1, CHRNA3, KHDRBS2, PRR3, SGF29, CPSF1, TC2N, PRR5L, GLB1L2, SCG2, CAMK2D, GPRC5C, APBA2, TIAM1, SMPD3, PIEZO2, B3GNT2, TNC, KRT20, GABRG1, ZNF521, ANO10, RGS22, HLF, ANOS1, LTBP4, MAST4, BCL2L11, CYRIA, HNRNPA0, SULF1, PADI2, AKAP1, SNX13, PTPRF, TNFSF13B, INSR, BARHL2, SORCS1, CAMK2N1, CALCOCO1, ACP1, PNPLA1, WSCD1, MVK, FRG1, HTR1F, CDCA7L, CALD1, GALNTL6, CADM1, KHDRBS3, MAP3K3, KPNA2, UBE2C, CPLX3, LRP1B, STXBP4, COG7, HS6ST1, DNMT3A, EPB41L4B, BHLHE40, ARMC3, GRIA1, DLGAP1, OR4D6, NAV3, SLC1A6, RAB7A, SLC35F3, ABCC10, PMS1, RNF121, MYO7B, ARRB1, HSD11B1, TMEM97, MAPK10, VOPP1, ETV1, IGFBP7, KCNN2, GJA1, DEFB125, LRR1, ANKRD55, DIS3L, CLDN14, CORO2B, RBM24, BCAT1, RHOBTB1, DOK6, ZNF618, NAMPT, STK3, SEPHS1, PLA2G2E, TCF4, APBA1, QTMAN, GABRA2, BAMBI, RIMS1, RIMKLA, EDN3, ARHGAP27, INTS13, PDZRN3, GBP4, TMTC1, FRMD4A, IGF1R, HIVEP2, LHX1, GNAI1, PID1, KIF16B, FGFR1, MAP1B, PARVB, SLC13A1, ATP2A2, LRRTM1, PPP1R1C, ZNF335, MPL, GLI2, DEFB112, FERD3L, MAST1, KATNIP, ADTRP, TMEM135, TFF1, RSBN1L, KIF2B, ARHGEF10L, GNG10, NOG, MCTP2, ATP2B4, SRD5A3, ADAT2, ZNF599, SORBS2, ISL1, THSD7A, DENND5A, LARGE1, RFX2, TWF2, ANKRD50, OR8U9, CNN3, DCBLD1, ZMYND12, ANK3, SCN8A, LCORL, PPP1R9A, PPP1R26, MDGA2, STIM2, REP15, ASB7, SLC35D3, KCNS2, CLIP4, RAB2A, POLQ, SLC2A2, GAPVD1, CLEC16A, GSTA2, FAM181A, CCL25, CBLN2, SMIM18, LIMD1, NPR3, GLRA1, ARHGAP10, PRCC, TEAD1, OLFM3, SIPA1L1, SCRT2, PRKCA, TLN2, CPLANE2, SORT1, FAM193A, CERS3, TIMM17A, WWOX, OR6A2, RNF144B, DNAJC6, TIMP3, SMIM32, ROBO1, CFH, IL1R1, IMPG1, MED30, DYRK4, TNP1, FN1, CNGB3, BLTP2, COX7A2, NEK7, HIBCH, FADS2, PIK3IP1, TMEM229A, SIX4, SEZ6L, GLRX5, CNR1, PLA2G2A, MAP2, CCDC7, SIGLEC10, ISY1, TBL1XR1, MTMR7, TAFA1, CCL26, XRCC1, GHITM, TSR1, KCTD5, MYH4, CCL1, SOX5, MACF1, ARHGAP35, YWHAZ, KIF14, LNX1, DIS3L2, NOD1, FAM107A, CDIPT, ANK2, PTPN4, TNR, SEMA3A, RNF133, SUCLG2, TRPM4, DPH7, CNTN3, NUDCD1, FAM13C, CFAP20DC, SERPINB8, TBC1D5, FUBP3, MGAM, OR1E1, VSIG8, CELSR2, FHIT, PTBP2, RWDD2A, ADI1, GTPBP2, TMEM182, LYPD1, SIGLEC11, BCL6, GRIK1, A4GNT, IBTK, DGKD, TNFAIP2, BTNL9, RSPO4, CRYGS, TMPRSS6, CABLES1, ERCC4, DUSP19, COL4A3, ELMO2, COL28A1, VSNL1, GPATCH2, RBM20, PDE7B, WDR41, SI, SH3GL3, CCDC68, BIRC5, CYP4A22, PODXL, MGST2, PDLIM5, STK32B, HS3ST4, SUSD1, DACH1, CSNK1G3, FAM222B, STAM, DHTKD1, MED21, PLPP3, EIF3D, AGR3, ZNF527, NRP2, TSC1, CDPF1, COX7B2, PKP2, KDM7A, RND3, TRIM23, RESP18, ADK, SCYL1, SOWAHC, KRT14, EBAG9, JMY, ALDH5A1, RPL10L, TNFRSF21, POLN, AASS, IL1B, KCNIP2, KLC1, ZNF75D, TBC1D21, STN1, TESPA1, ATP2C2, SEPTIN9, ANO4, MARCHF10, DNAH12, IQCM, SNAP25, GMPS, ETV6, SLIT3, SP4, CEP112, SYT10, CDH6, ZFP36L1, PPIH, LRFN5, JDP2, DDAH1, TCF7L2, MND1, ORM1, MACC1, RGS4, FAM3D, SNTB1, ITGAV, UBE2D4, USP31, PISD, DNAJC5B, APPBP2, OXGR1, CAPNS2, KIAA1328, BCL11B, STXBP6, ASIC2, TCHH, ALKAL2, CAPRIN1, DRC10, TOM1L2, NUMBL, NLGN1, MMP2, AKR1C4, URB1, CHP1, MGAT5, ACOXL, CTSK, HNRNPD, CSTF2T, OXCT1, TMX1, PKHD1, ANKRD40CL, SERPINA10, F13B, FOXI1, MRPS11, GARNL3, SH3YL1, IER3IP1, TMEM220, TAL1, PAX5, CIT, DPP10, CYP11A1, COMMD1, HECW1, CLDN18, MB21D2, EPHA5, CEP295NL, ELOVL5, SNX29, KYNU, PCDH8, ENTPD3, RUNX2, TXNRD3, PTPRM, SLC7A14, PPP1R3B, CPED1, CPNE3, COX11, GINS1, ACTL8, ATP1A2, KIF23, EXOC7, WDR87, TIAM2, CREB5, SVIL, CHAC2, IL22RA2, NT5C1B, EBF2, HDC, CDK5RAP2, PRODH2, APLP1, RFX4, DHX35, SCAI, SLCO4A1, ADGRF5, MYO6, FGF20, HTR1E, SNX22, PDCD6, CCNF, MYH10, ACP6, GMDS, GOSR2, XKR9, GRAMD1B, CD163L1, SCMH1, RASSF8, PPP2R2B, DAB1, PTPRU, TARP, HTR7, GNGT2, TCERG1L, CSGALNACT1, FLRT3, SPECC1, CHST8, GCGR, PLCB1, RAB40C, FLVCR1, FSTL5, CPB2, CST3, CPLANE1, SLC35D4, AKAP13, TTYH2, OR9G1, CELF2, TANC2, OTOG, PAXIP1, ADGRL2, RSBN1, SIRPA, WDPCP, FBP1, UBA6, SEC23IP, ZNF263, RARB, PSME4, DIP2C, CHORDC1, COPZ1, NUP93, MIS12, BOC, FHOD3, ADGRB3, PDYN, SLC39A11, LANCL2, TAFA5, SMIM23, ST6GAL1, PAM, DUSP16, ERN1, SLC5A8, PALD1, TSBP1, OCLN, ROR2, GABRB3, TIPIN, MSTN, ASB4, EPN2, ABCA9, CAND2, PACS1, SHISA9, PHTF2, CDKN2C, CTNNA3, CCSER1, SYT14, RAET1G, ROS1, OCIAD2, SPMIP7, LAMA3, DENND5B, CHMP4B, KLHL1, KDM6B, NEDD1, NECTIN3, ARF3, CSNK2A2, CHD9, TRAPPC11, BMP3, PWWP2B, RORB, FDX1, USP25, MARK3, DCC, SLC35B3, GJB5, ITGA11, DHX40, PARP8, DNAH5, GULP1, GALNT1, BMPER, ST6GALNAC5, LRRN4, HMCN2, NMRK1, PANK3, FBXL7, DIDO1, RYBP, THSD7B, TBX18, NAP1L5, CD96, MMD, TNNI1, PDE4D, SGSM3, HPDL, NEO1, BRINP1, AHI1, CAMSAP2, MGAT5B, CMBL, GPR160, GAP43, FAM204A, ERBB3, KIN, ZNF214, CADM3, PRPS1L1, BASP1, GABRA4, CACNA2D3, SHCBP1L, OLFM4, C5AR1, AGAP1, ABCC1, SHPRH, ZPLD1, LRMDA, CPPED1, SEMA5A, NAV2, ZFP3, HTR5A, C1QL1, NRXN1, CXADR, ADRM1, IFRD1, KCNK6, KDM3A, TMEM106B, VWA5B1, CSF2RB, RPS6KA2, FSCB, PRPSAP1, EDEM1, PPP1R10, FERMT2, SYT4, CDK8, GPR142, SPEF2, FTMT, COL13A1, ANXA13, NXPH2, PROZ, GRK7, CACNA1E, CKB, CRTC3, SFRP2, KCNJ8, MPHOSPH6, POLD3, RGS20, OSBPL9, ELF3, HTR1A, CTNND2, TNRC6A, IGLL1, CRBN, CAMK1G, AIFM3, NSUN3, ZNF462, SNCA, PHOX2B, ABCD3, RSPH6A, UHMK1, PSORS1C2, POLR1F, EHD4, PDE4B, COA8, HSPA1L, SPACA1, MFAP3, ARHGAP24, FNIP2, DTL, TEX22, TRIM9, ACER2, GALC, HYCC1, TFAP2B, RAI1, LSMEM2, TTLL7, FAT4, TFAP2D, GRXCR1, KRAS, PLCE1, MYOM2, EXOC5, ZC3HAV1L, LHFPL2, CCDC174, ACTBL2, TLR4, GLDN, VGLL3, ARHGEF28, FSD2, CRCP, PIK3R6, POU2F3, GIMD1, APC, SDK2, SLC28A3, FAM161A, JCAD, NDUFV3, GATAD2A, ZNF248, PRP4K, MEP1B, KCNC1, RGS2, TMIGD3, KITLG, FAABTP, IRX2, CXCR6, RBM11, SMG6, PRSS27, DNAH2, FZD10, EDNRB, AGA, PSMB2, FCRLB, AKNA, RD3, AK8, UTP15, RELT, PIK3C2G, ARL4D, RHAG, LRRC30, TARBP1, F11, NMNAT2, ANKFY1, FTSJ3, GABRA5, TPMT, DGKB, GNRH2, TIGD2, ECI1, TOP2B, MCCC2, SNX1, MXRA5, C21orf140, LAMC3, CPXM1, SLC31A1, AGPAT4, GRIA4, PHF3, NLN, LGSN, TRRAP, GABRP, SLC4A5, SARS1, AP1B1, CEMIP2, THOC3, TBC1D15, PTCH1, CACNA2D1, LRRC40, EIF4E, CERKL, DAB2IP, SLC2A9, OTULIN, PLEKHA7, LSM8, ICE1, TMEM161B, OPRK1, LPIN2, SPRED1, SCUBE2, SLITRK5, ARFGEF1, TOM1L1, INTS12, PLXNA4, SEL1L2, HAVCR1, SRR, DTNA, EPDR1, VSTM1, DOCK8, SOCS7, GHR, TLR2, NDST4, DENND2B, HERC1, ZKSCAN4, TMEM61, GRIN2B, ERICH3, AMMECR1L, PRSS16, DBT, CDH9, ADARB2, PEX5, ZNF804A, UBE2QL1, UBXN2B, BDKRB2, SPOCK1, MUTYH, ITPR1, ADAMTS3, CIMAP1C, TLR10, NCK2, IGF2BP2, VEPH1, TMEM204, EID2, FIBIN, CNTN2, ASTN2, SLC28A2, CEACAM20, CDH2, COBLL1, COLEC10, CNTNAP2, TDRD9, INSYN2B, HAO1, EYA1, OR2C1, TAS2R60, MCOLN2, DIRAS2, SERPINE2, PLXNA1, EGFLAM, HTR4, TTC24, MGA, TBL1X, IYD, MYRFL, EOMES, FLOT2, MN1, WDFY3, OR2T4, ANLN, PARD3, KIF3B, CASZ1, TLE3, MS4A7, RBBP6, ITGA1, ARHGEF2, CHMP6, GLIPR1, RETREG1, INPP5D, OR4D1, PRAG1, MEGF10, EBF1, MAG, ITPRIP, RXYLT1, DCLRE1C, NKX6-1, ST18, CPM, SLC30A5, TMPO, MIMS2, NEURL1B, RPS24, ZNF366, CSMD1, C8B, NR3C1, ROBO2, SWAP70, P2RX4, ANGPTL3, HOATZ, RCAN2, FLCN, CYTH4, NRP1, OR2AG2, SMARCE1, GASK1B, SERTAD4, MAGOH, TRPC7, ETNK1, IL23R, KCNIP4, GRID2, NINL, LRFN3, FEZF2, ATPSCKMT, EFCAB3, PRKCB, DPP6, CCT6B, KIAA1549, TMEM131, ZNF333, CCDC3, ZNF622, IL12B, WFDC3, DCTD, LAMA2, MDFIC2, TOB1, LYSMD4, TMEM235, RAB4A, CDH18, MTRR, SLC25A26, GPR25, TOX3, KIAA1217, HCK, PRLH, SORCS3, ZBTB41, CDH19, ATP6V1G3, PTPRT, MARCHF11, OTOL1, KCTD1, KLHL25, RRAGC, KRT6C, IL2, STON1, CETN3, WDR37, SLCO4C1, CYTL1, YIF1B, PCDH18, HMGB2, TMCC1, PHF14, KCNK15, SNX25, NR4A2, TRIM8, ITPKA, PDGFRA, RBFOX1, PABPC4L, DOCK1, TEX51, SPATA16, PSMC2, CREBRF, ARHGEF4, TMEM176B, CCDC126, LARP4B, MYO10, GRIN3A, MMUT, SUCLG1, NTRK3, NR5A2, KRTAP8-1, PRND, ZNF385D, IRX1, FBXO5, SLC18A1, CUL7, BTBD3, LDB2, SOD2, NOB1, ARK2C, SEPTIN8, SH3PXD2A, MAN1B1, TAMM41, RSPH9, NT5DC3, CHI3L1, CFAP54, XPNPEP1, RPRD1A, NALF1, VGLL4, UBFD1, RBFOX3, UQCRH, ZNF18, CAVIN4, SYNGR1, ZC3H8, BPIFB4, GRIN2A, PIRT, NPC1, TAF15, POT1, UBR4, ICA1, CNNM2, CYP4F2, CPNE5, PLA2G2F, FBXO40, HMBS, HDAC9, FOXP1, MYH9, UGT1A6, MYO1D, AOAH, SLC5A1, HNMT, SETX, SHANK2, RPS29, AIF1L, SPINK8, SCD5, DGKG, LMO3, INHBA, MAD1L1, DTNBP1, OSMR, PPM1E, BOD1L1, PTPRD, KSR1, COL16A1, NTRK2, MTUS2, RHBDL3, NRSN1, TTK, PTPRN2, GGCT, LMX1A, SKOR2, SCAF8, HINT1, PHACTR1, ACSF3, MECOM, RELL1, PLEKHM3, COBL, TMCC3, CHD7, BMAL1, RALYL, LRRK1, RAB11FIP4, VPS13C, ADAMTS2, MYRIP, HTR1B, RNF32, EIPR1, GLCE, SLC26A5, SLC43A2, KCNJ13, AMN1, VWA8, FAAP100, FILIP1L, AZI2, CHRM2, CDH13, TSHZ2, CIAO2A, FERMT1, CDYL, NUP35, GPR139, MYO18B, PTPRK, PPP2R5E, SYT2, RFTN1, PRPF3, ARHGAP29, CCL20, ADGRV1, RAB3B, HRH2, ATL1, CDC42SE2, TMEM132E, CNTN6, SYNRG, EPB41L3, USP42, ATP1B2, ARHGAP15, EDC3, CASKIN1, PPARG, CD34, ABCC8, EML1, USP24, KCNMA1, GYS2, CADPS, PGM2, FAM107B, MTBP, ZNF423, ANPEP, PSD4, AVPR1A, TMEM114, ANKS1B, PDZK1IP1, TAFA4, MRPS30, CTRB1, TECRL, TCP11, IAPP, CARMIL1, DZIP1, RELN, BCKDHB, EVC, MSI2, PATL2, SH3BP2, KCNMB2, TTC3, BORA, HTR2A, MYCBPAP, POLE4, HDDC2, GOLT1A, SPNS1, EHHADH, TMEM260, NR2E3, IDH3A, CCL24, KCNH8, CEBPA, RYR1, ASNSD1, CLIC6, TRIM24, DUSP3, EIF3J, EIF3F, MRPL36, ZMYND11, EPHA3, SMAD3, ST8SIA4, NPHS2, PRKN, PPP2R2C, AUTS2, PTPN20, IL20RA, ZSWIM5, NPTN, USP22, IPCEF1, NAALADL2, NFYB, HJURP, ARL14EP, MAML2, PURB, SCAF4, ABHD5, APP, FGF12, SARDH, NUBPL, PON2, H1-8, FBXL19, DSEL, UQCRFS1, SH3RF2, TCF12, OSBPL2, DHX33, EIF1B, DUSP14, SOX6, RBBP8, FAF2, NOVA1, NDUFAF1, AMOTL1, TTLL11, USP6NL, TTC5, STX11, TMEM132B, PRMT6, CHST11, ZNF202, ADAM20, HRH1, BSND, SORCS2, NLRP1, GBE1, AARS2, ZP4, GTF2E2, ELAPOR2, COL22A1, MEF2C, RAPGEF5, MLIP, EPHA7, TRPM7, IL31RA, RHBDL2, SLCO2A1, VSTM2A, LAMB3, FLRT1, IL17F, RAB3GAP2, WAC, CDH7, GIGYF2, TRIO, RBFOX2, SREK1, PPARGC1B, MAB21L2, DGKH, DKK3, ELFN2, SEMA6A, NEFM, VRK2, OR52D1, EIF2AK3, NRXN3, DENND1B, AKAIN1, ACOT11, HDGFL1, FAM78B, ABCC9, CDC50A, FBXW8, EDN1, GSS, CRISPLD1, DTX4, AKAP9, LRPAP1, SYBU, TSNAX, LHCGR, JAKMIP3, RNF13, PPP1R13B, PTGS1, NEK10, RBM43, COL5A3, EYA2, FMOD, MLF1, ANKMY1, LMF1, LPP, COL25A1, RIC3, FANCL, AK4, DPYSL3, TMEM254, KCNK2, PGGT1B, CMC1, HMGB4, CLIC5, CACNG7, HIVEP3, TENM3, AP3B1, TRIM67, SOD3, MEAF6, ALG9, GPR19, TMEM230, GRIK4, ABCA13, TMEM45B, AMPH, ARHGEF5, PLXNC1, PPP1R3C, SYCE1, LRIG3, COL6A3, LMNB1, PPP1R12A, KRTAP9-2, AAR2, PELI2, GBX2, ECE1, FBN3, LMNTD1, NTN1

Column: FSB2-35-e21882-s007.xlsx-Hypothalamus-Symbol
Genes (1119): DRD5, CCDC124, NOXO1, EMB, NDOR1, WLS, NLRC5, SUPT16H, NIBAN1, PTK7, SEMA4D, DUSP5, TOP2B, CEP85L, SLC66A3, AHNAK2, ZYX, TYRO3, CARMIL2, MGP, PSMG3, ARHGAP12, SPHK2, PUS7, ANKRD12, FRZB, NELFA, MPZ, INCENP, RBFOX1, PPP1R14A, SIK2, SLC16A3, S100A4, CLDN1, USP3, MAG, CHL1, DRAM2, SYDE2, PTPRC, DCUN1D4, LYL1, SOSTDC1, ZC3H15, ADM2, MUSK, UNC5B, TAC3, AOX1, SLC7A5, HECTD3, CTNNB1, FMOD, MTG1, PEAR1, MR1, LRP3, DNAJC17, TCIRG1, CDK3, HTR1E, MPEG1, SLC27A2, DNAJC10, COL1A2, MAP7D2, LRRC49, TSHR, PHF1, DPH5, AARS2, TPRA1, CP, VXN, MGST2, COX8A, RCBTB2, CFAP20DC, AKT3, SFRP5, KPNB1, FAM3A, MMRN1, DUS2, EPOR, PIK3R1, FIZ1, WTIP, SCARF2, ASS1, ADAMTSL2, PROS1, THAP12, CYP4V2, ITGAX, KCTD17, MTDH, TMEM221, GDF1, ZC3H6, AGRP, LAX1, HCN4, MARCKSL1, TMEM74B, CSDC2, PHRF1, GPR34, NOSIP, GPR62, ZBTB7A, ERICH1, RPRD1B, GALNT12, TMEFF2, BLM, CLDN15, SLC5A6, CD48, CIMIP4, SBSPON, MAL, SLC38A9, FDXR, CABP1, PDXP, KLF15, FOXL2, GIMAP6, CYGB, PTGR2, SLC34A2, ST8SIA1, RARA, MYC, PACSIN1, SOX8, HS3ST5, PRRC2C, VHL, TEX2, CHSY1, CHST1, ZFP36, NCMAP, TSPAN4, FRAS1, RPUSD3, ITGA7, GPR179, ELAVL3, PRKCD, MTO1, RMI1, ACAP3, HS6ST2, CCL4, QPCTL, COL9A3, CAVIN3, CATSPERG, ZFAND2A, FGF14, ADI1, THAP3, DGAT1, LSP1, CDC73, NAGK, ECM2, CAMK1D, MEIS2, SCRIB, SEMA3B, TMEM240, ATL3, NELL2, ENTREP3, NKD1, IGSF3, C1QTNF6, OSGIN2, BAP1, WNT7B, STAT4, ABTB1, MICALL1, CDC42BPG, TBCK, TRABD, GPR146, THUMPD1, DAZAP1, ANKRD22, FOXP4, CMKLR1, TMEM71, HNRNPK, PIK3AP1, CSRP1, ZFP57, TICAM2, LCAT, PES1, CXADR, HCRT, RPS6KA4, PROM2, TMEM121, BCO2, IL1RAPL2, APLP1, DLL1, NUFIP2, DSE, GRK3, NRXN1, EGFL8, FADS6, MYH7, ZBP1, CELF1, DAPK3, ALG3, ARHGEF1, NOTCH4, SERTM2, GNS, IRS4, SF3A2, JHY, ZNF787, DENND1B, NIBAN2, MCHR1, USH1C, SFSWAP, KCNV1, F13A1, MAP7D1, AMDHD2, TIPE3, BHLHE22, WDR75, ZFP36L1, PHLDB1, CACNG3, GLTP, EMX2, NEXN, CNTNAP3, C4A, GNAQ, ESPNL, COL4A5, DACT2, TMEM220, GLB1L3, CCNG1, FAM111B, ATG2A, SLC49A4, BMPR1A, ICAM1, RBBP8NL, CTSV, LRRC17, MRPL4, WASF1, CHI3L1, CACNG2, NEIL1, YPEL3, GNAZ, MSR1, CHRNA6, ZWILCH, PPP1R17, PRPF38B, COMMD2, EFEMP1, RTL5, MPPED2, IDO1, KHDRBS2, KLHDC4, SEMA3A, SMAD4, ARL15, SAT1, WDFY4, MTBP, AKAP9, SH3BGRL2, MIA2, CWC25, FAM222A, SYT12, SGK2, ZMAT5, LIN7B, ENHO, RABL6, NDRG1, MEIS1, PIAS4, THEM6, C1S, PAQR4, SULF1, RHBDL1, NR2F1, ZNF576, DBNDD2, GRAMD1C, SLC66A1, GJA5, PLEKHA4, CGA, MT-ND3, CDC42EP1, ABO, ZNF579, PARP8, ASB15, IL2RG, GUCD1, PACS2, AQP4, TBR1, NKX6-2, BBLN, GJC2, LRRC39, TENM3, NEUROD1, ULK4, TMEM132E, IL10RA, TWIST2, RPS6KB2, WDR87, CTNND2, RAB3B, MAP3K11, KLHL41, YJEFN3, APLNR, ID4, CIDEA, SLC25A29, COL9A2, VAMP2, SCN11A, UBE2D3, OAF, AZIN1, ANKRD11, XKR6, CSNK1G2, CRYM, RAMP2, TBC1D10B, FA2H, ANTXR1, ADCY7, FGL2, MARK2, MISP3, FAT3, SAMD1, KISS1, EPAS1, GHRH, LUM, PJA1, EXT2, NIP7, SFRP1, TNNT1, SPRYD3, PAK3, AJAP1, TCIM, HGS, MXRA5, OTOS, SH3GLB2, TMEM86B, RPP21, GJB1, EVI5L, HMGXB4, ANXA1, IGSF1, SLC35E4, TPBG, GPIHBP1, CLDN4, KLK5, CCDC61, MUS81, INF2, RASGEF1B, ZNF358, AMFR, LENG9, TMX2, SRCIN1, TTLL3, VIM, PIK3CG, GNPTG, CACNA2D1, AQP1, ERCC6L2, MFGE8, SAMD9, ZNF326, HTRA3, PBX1, ADAM15, KIFC2, RHOF, REM1, PCBP4, SEC16B, NKX2-2, SLC30A3, KATNAL1, CDH24, MRAP2, MIGA2, RGS1, CHRNB4, LRRC47, CLIP3, S100A11, SRPX, GPC1, MAOA, C7, NUDT4, CDC42EP2, SERPING1, IPO13, PIH1D1, CNTFR, BEST1, NOXA1, WDR97, PDK2, MAN1A1, CCDC106, CFH, RAI14, NEU3, MAP1LC3C, GOLGA4, EEA1, RBM43, NPFF, BTG3, NPRL3, EGFL7, GSTM1, DOCK11, ADORA2A, SLC6A9, LHB, MYO10, WBP2, TMEM175, ARHGAP18, ADCK5, PRRC1, EMID1, ADAMTS9, MSLN, PTGER3, OLFM1, SOX14, GHR, PRSS8, RORB, MT-CYB, CTSS, TLR7, HDAC5, PLSCR4, SEC23IP, ST3GAL5, EPN1, ZNF575, RHBDL2, ZSWIM9, HIGD1B, NDC1, SMG9, CLASRP, RBP1, CIMAP1D, ZFPM1, SNCB, PRAP1, ESAM, VPS9D1, SBF1, STAT1, DBNDD1, TAF1C, CDHR1, CD302, SLC2A6, RNASEL, NPY, ACAD11, ALDH1A1, FZR1, MMP14, CCNG2, PRPF40A, DGKK, MRPL12, CXCL10, CHRDL1, TUBGCP6, IGSF21, COL5A1, SLC27A5, ANKRD13D, SNRNP70, SOX10, NRBP2, ENG, CRIP3, DECR2, TM4SF1, SAPCD2, GNAL, FAM193B, CCR1, MAD2L1, RNF180, ITSN2, IGSF8, CCDC137, RABEP2, PIPOX, MLST8, SPINT1, SYTL2, ACP2, NEDD9, C2, ZDHHC14, RND2, DGKQ, WFDC1, PMCH, ONECUT1, DHRS11, C1QL1, BCL3, NRTN, DDB1, LAMB3, ARHGEF6, ANKRD50, PALM3, SCN7A, CADM4, COL6A1, CXCL9, SYTL1, ZFYVE28, TMEM273, SLC12A9, LRFN3, SMTN, IFFO1, CALB1, OTUD7A, MEF2C, LARP6, SOX18, ALDH1A2, TBC1D13, TGFBR1, CD38, SSB, CLEC2L, DHX35, GPR183, PRR33, DOCK7, SHTN1, TH, LTF, LRPAP1, S1PR3, AGAP3, ITGA6, HDAC9, MYO5C, TMOD4, FPGT, CHRNA3, RPUSD1, SLC26A6, ZNF784, C2CD3, LAYN, B4GALNT3, FAM110D, IPO5, CCDC88A, CD86, TOP3B, CHRM5, CCL8, ABCG2, SRSF3, EME2, TLR3, RSF1, CDS1, FREM2, PLEKHH3, CRYBG1, CLDN5, SSNA1, CX3CR1, ROM1, SP9, NSMF, COL7A1, PIM3, CASP8, TNS2, TSHB, MS4A8, METTL27, TMEM151A, ANPEP, MAF, TMEM101, SLFN11, CNOT1, ADAMTS8, CAMK2N2, GAL3ST2, SLC29A2, SRPK3, FBP1, RAB25, PRKCA, WHR1, RAMP1, GABPA, GPATCH4, HFE, ZNF205, FNDC4, CEP112, ATP10D, CMYA5, TPPP, CD300E, IL2RB, RXFP2, MBP, CXCR6, BCAS1, UROS, DYSF, RBM12, SLC5A11, NES, NPNT, ANGPTL1, ID2, TOX3, FSTL5, DDA1, MT-ND1, CELA1, NRDE2, HTR1A, HCRTR1, ACKR1, SRBD1, DMAC1, IRAG2, FBXW5, MT-CO3, SH2B1, PI16, FKBP14, KLHL21, TMEM125, TAMALIN, CEP131, DCN, HBQ1, CHRNB1, ASB10, TBC1D17, EYA2, HRH2, CPSF2, WWC1, PLCG2, TTYH1, PKMYT1, WWTR1, KDELR2, SIPA1, UBE2Z, ITPR1, CRYZL1, BAIAP2L1, LGALS4, AMDHD1, AMOT, URI1, RRP8, PTPRU, LIMS2, TBC1D8B, POLR3H, SLTM, PPL, COL6A3, AHI1, MYLK3, CERCAM, FBN2, SEPTIN8, CRACR2B, COL28A1, LRRC52, COA3, MAP3K5, G6PC3, ERAP2, CA4, SALL3, PCDH11X, ABCA7, NDUFAF2, C1R, STON1, BRF1, STOM, SEC22A, RGS16, KCP, PLK3, SCARA5, LAMB1, COL4A6, SLC27A4, DZIP1L, IL17RB, ROR2, WIF1, TNRC6B, SCG3, OGN, NDUFA3, ANXA4, COL11A2, JAM3, CD3E, PLCE1, RASGRP2, SFTPC, GPR37L1, CYC1, CDK5RAP2, HNRNPAB, RRM1, RNF166, ARC, VEZT, SHF, SULF2, BTBD7, P3H4, H2BC15, CLDN6, ULK3, EMC10, SLCO1C1, PHLDB2, CCN6, ZNF853, SMARCA1, HLF, EHHADH, PCGF1, ELAPOR1, RNF220, ABHD17A, RDH5, ACTR1B, ITGAL, SNCG, SOX21, AEBP1, CLSTN2, IRF1, TRPV2, CCDC112, PRKCSH, RGS3, KRT18, ESR1, SRPK2, DNM2, SELL, NUDT22, PRR22, GSTO1, RARRES1, PDZRN3, TAFA4, FCHO1, LRRC34, TLL2, NGFR, KLF13, MC3R, ISLR, SIRT7, ADAM33, SLAMF8, TIFA, B3GAT3, INAFM1, COL1A1, ARHGAP15, KAT2A, RTKN, TMEM258, SH2B2, GNG7, DIPK1B, BOK, EPS8L2, CPXM1, SYNC, KIF19, EFNB1, IPCEF1, TSPEAR, GBP5, HPCAL1, GET4, BDH2, CD24, TBX19, PRPF8, STAT6, PLLP, LMF2, TSPAN15, NPAS1, CAPN10, CCDC69, FAM78B, OLFML2B, TRPC6, EGR2, NFKBIA, NSUN7, AGPAT2, DEPDC5, POU6F2, FAM234A, AP1M2, KANK3, DNAJB5, TRPT1, USO1, RBM25, DDIAS, ITGB1, CPT1A, STXBP6, ADORA2B, ACOT11, EFNA4, ITK, IARS1, RFLNA, UBE2QL1, DPEP1, IFI16, ENOX2, CLIC3, HSPA6, ARID4A, SLC48A1, ABHD12, SAP25, SYNGR3, TBX3, NPB, RND1, RAPGEF3, ISYNA1, TRAF2, FBLN1, IGLON5, MFSD2A, CALML4, PALLD, NGEF, ATRX, CTU1, SLC31A1, GBGT1, SOX17, RASIP1, GRK6, NAPA, OXT, MPHOSPH8, THBD, P2RY1, CXCL11, SLC25A11, LRRTM1, TRIM3, AP2B1, PENK, TNK2, SKOR2, UBALD1, HAPLN3, PCSK1, VCAN, OSBPL7, FAM174B, P2RX5, COL5A2, USHBP1, NCLN, CLN5, SSH3, RTCB, SERINC5, CMTM5, PIGT, CD96, ZNF692, NCAPH2, HIP1R, OSGEPL1, ACSL4, ANKEF1, NHERF2, RAB30, CARD14, AHSG, ADGRD1, MPZL2, GPD1, TGFBR3, TRPC3, WHRN, SKA3, TMEM9, BPIFC, THBS1, SCIMP, SCIN, NTRK1, PAQR6, HAPLN2, PSMD10, SMYD4, CHCHD10, NRP2, PTGFRN, TMEM114, ACVRL1, EZR, ATAD2, GPHRA, GRINA, RNF208, AMOTL1, SLC2A5, HSF1, PGF, SEPTIN11, NDUFS6, SHISA4, NOG, PDE4D, LRP5, HID1, MT-CO2, NT5C3B, SRARP, MAPK1IP1L, MUTYH, NKX2-1, SMOX, CRHBP, ATF6B, CAMK2N1, KYNU, C8G, CPXM2, IGSF9, CD22, MCM6, HEPH, MYO3A, ELL2, LCP2, ABCA6, VWA1, IQGAP2, LCMT2, MIER2, PAICS, MARCHF5, NWD2, GSTCD, NHLH2, FMO5, INSYN2A, PORCN, MSX1, APOC2, CNIH3, MAP2K7, ZSCAN31, TNFSF13B, ROBO4, DCAF5, GNB4, RFLNB, ALOX12, CLGN, EFNA5, KLKB1, EIF4B, FHL2, CXCR4, UBA5, CLK3, SV2C, ST3GAL1, IFITM10, CCER2, KIF1C, YWHAZ, SKA2, CLEC3B, NUS1, AGPAT1, CD320, HDAC11, ARHGAP28, EMILIN1, CRYAB, SLC44A3, PPP2R5B, TNFAIP8, FAM81A, PLPP1, L3MBTL3, MTM1, ARHGAP30, HIPK2, SFRP2, ITGAM, RND3, TPCN2, PRAF2, AIF1L, NAT9, ENDOU, RNF215, DOK7, XYLT2, SHKBP1, SIM2, TLL1, CCDC18, COL23A1, TMX1, VASN, KIF20B, RAB3GAP1, FMR1, CCDC116, PDE1B, AMY2B, PRSS2, IQCK, PNPLA2, CHODL, NUFIP1, FZD5, IPO7, TPRN, AVPR1A, TUBA1C, LRRC3B, CCL2, CABP7

Column: FSB2-35-e21882-s007.xlsx-Testicle-Symbol
Genes (209): TOP1, SYT7, ZDBF2, KCNT1, BMERB1, SELENOP, ADAM9, TDRD9, MMP17, AGFG2, CDK16, BCAS1, CALY, HAL, FAM221A, B4GALT1, LYVE1, GK5, RFTN1, SRXN1, CERS3, NGB, NFATC1, MKRN1, CNTFR, DEPTOR, HMGA1, MAN1B1, MT3, RBM44, ADGRG3, DYNC1I1, SDC1, SMAD6, MASP1, CSPG5, SYCP1, DUSP26, DKK3, CD99, EHD3, STMP1, ERP27, SLC2A1, MGST1, AP3B2, CYP4A11, SERPINI1, GEM, PRRX1, FAIM2, HTR1F, IDH1, IQCB1, PIWIL4, ACLY, SLC2A5, NEFM, PTGFR, TMEM41B, BCAN, MS4A13, TUBB4A, KALRN, CSTB, AHNAK2, CS, APBB1IP, GPSM2, SMC1B, CPEB1, SIAH2, AKAP8L, ZSCAN31, MAL, IMPA2, SERINC1, ASIC2, ACAT2, HERC5, PFKFB4, MAGEB1, SC5D, NCOA4, MYO18B, NAP1L5, AACS, CAPN6, GSPT2, ODF2L, STMN3, ARHGEF4, CACNA1S, CCDC180, RTL1, CRACDL, FAM107A, DIRAS3, THBS4, CELF4, VGF, ACSS2, ACKR3, CHRNB1, SLC7A5, SFRP1, CRMP1, LINGO1, MAG, CNKSR2, IRX1, SCN2B, BAIAP3, NPTX2, MAGEB3, MCF2L, SLC17A9, PTPN5, ADH6, DACT2, SLC7A3, ARL6IP1, MYOM2, PKD2L1, CTSA, LHX2, DNAH8, RAD23B, MYH14, CMAS, SCD, CTNNA2, TMX1, MFSD2A, PLB1, DDX43, ADGRB1, ZNF750, SLCO3A1, TMEM229B, MAEL, IL5RA, SMIM41, PRSS2, GPAT2, HMGCS1, DMRTC2, GSTO1, TPPP, DHCR7, HMGCR, FBXL16, RAB29, POU5F1, STMN4, SNX25, MARK1, RET, RHOT1, GFAP, SOX10, CYP51A1, PALD1, GFRA1, HCRT, SUN2, ZSWIM2, THNSL2, LDLR, RBPMS, SEMA3B, STBD1, SQLE, PHYHIP, TRIM31, AMOTL2, GRAMD1B, PAX2, GAP43, LRRN1, CTNS, CLIC6, SREBF1, TBC1D4, TMC6, SLC5A11, P2RX6, TKTL1, FAM110B, SGMS1, EEF1A2, INSIG1, NLGN2, FADS1, SVOP, WNT7B, GPC3, RBM46, HSD17B7, KCNE4, SNAP25, SLC5A6, RBFA, ERO1B, TMEM72, GRK5, CX3CR1, SREBF2, GJA1

Column: FSB2-35-e21882-s007.xlsx-Adrenal-Symbol
Genes (921): DST, SNRPC, FAM222B, KBTBD6, LIMD2, RPL10A, RPS6KA6, THAP2, ADAM8, KIAA1217, HCK, HM13, ADCYAP1R1, RPS18, DKC1, PROCA1, ACTA2, RABGAP1L, ZFYVE28, DUT, TXLNB, RPS6, FXYD5, PFN1, KIDINS220, RRS1, NOSIP, RPS19, DEF6, BOK, OVGP1, SDC1, RPS5, ERRFI1, CIDEA, FGD3, RPS16, VRK3, BMP3, TPT1, ENO3, CYB5D1, MAML3, TMEM134, APOA1, NICN1, PIK3R3, TERT, RAB30, STK17A, CASD1, CSTB, INAFM1, RPL4, NTAN1, TEK, GNL3, WNT9A, ACSM5, CCR4, HOXD3, COMMD7, RPL14, SWAP70, DIPK1C, CFL1, CNN1, SETD7, ZFR, ATG9B, TP73, LGR5, CD74, SYTL4, ALYREF, EGFL7, RPL17, IGSF9B, BMPR2, MEF2B, POU2F2, SEMA6A, ATRX, EIF3K, SNRPD2, GMFG, CSK, AP3M2, RPL28, NUBP2, NOP53, TBX1, STAMBPL1, CNPY3, CCDC167, MED10, HAUS8, FBXL19, PPP1R14A, PSMG2, IMPACT, RPS15A, NPY, RPL27A, ASGR1, ADD2, COPZ1, PKD2, MRPS26, RERG, TANC2, RPL38, ACAP1, SCN7A, ORC1, EXOSC5, BLTP1, PPP1R7, RPS8, PPP1CA, JDP2, DENND1A, MMP24, CLASP1, MYOM1, CEP97, DCUN1D4, SPON2, RHBDL3, GPD2, SUSD3, PRNP, TNNT2, USP19, IL1RN, FADD, APC2, TRAPPC5, SHISA3, EMC9, SNRPD3, KIAA0232, CTSW, STPG4, H2AZ2, MICOS13, CTSH, EVPL, PRG4, CACNA1I, IL27, QRICH2, FAM180B, CDH20, GNAQ, ZMYM2, MANEA, ARPC4, HIPK3, CRISPLD1, APEX1, HSPA13, PRRG4, RPS25, BFSP2, PTPN13, SPHK1, UBA52, CNTN1, SNPH, CORO7, PRKCB, H3-3A, TMED3, DNMT3A, CTSZ, SLC34A3, DPYD, SPI1, PPA1, RSL1D1, CST3, STARD8, TMTC4, ABI3, REXO4, HECTD1, PSMB2, PGGHG, DPT, RPL7A, PVRIG, AGRN, ARHGAP44, CLDN5, PGLYRP1, MYO10, CARMIL2, EIF1AD, RAPH1, CRYBB1, CPXM2, RAI1, KIAA0319, RPS2, SF3B2, RNASEH2A, CLECL1, RPS7, NFAM1, MRPL52, ANGPTL1, RPL7, BMPR1A, TMX4, TUB, CHL1, AKT3, OSBP2, CXXC5, INTU, SLC19A1, SAP25, RPL24, SELP, ORM1, ITGA3, RHOG, CCL14, PDLIM5, FKBP9, EPN2, POLR1G, HOXD4, ZNF605, SNX13, VAV2, RPL21, PPARGC1A, TSHZ3, MYL6, ABLIM2, MYLK3, AMOT, GSTP1, RPL18A, KLHL15, RPL36A, NFASC, AIMP2, AGMAT, FOLR2, RPL23A, VAMP8, POLD4, ZDHHC2, ACP5, SLC35F2, DNAAF9, CCL3, BAHCC1, PTPRS, PCDH17, RPL11, TUBB4A, CLTA, SYTL1, ZNF286A, ZC3H15, TBX20, RPS4X, LYZ, WDR46, CCER2, MATCAP2, HEATR5A, SERTM1, DYSF, GTPBP4, ARPC5L, NOP56, PHIP, GSTT4, SREK1IP1, PTPRH, MTRFR, CYBA, RPL36, SETD6, TREM1, RPL35A, SNRPA, SDE2, VPS13D, BRMS1, BSCL2, ESM1, RUSC2, ZFP3, KCNQ2, TMC8, LINS1, RPL23, RP9, CLEC4F, KIF22, BNIP3, CASP1, SMAD9, BTBD3, COX5A, H2AJ, LAG3, MAD1L1, LSM3, GABPB2, ZKSCAN1, RPS20, ARL6IP4, GPRASP2, RPS26, ZHX1, EMID1, LPAR2, ELANE, UNC13A, MEGF8, NOTCH4, RPL30, ROBO2, KLK8, PLEKHO1, RPS27, RPL13A, NCOA6, ZNF135, PARVG, MRPL40, RPL34, RPS12, SCN11A, IDS, MAP4K5, RPSA, MEOX1, LFNG, EXOSC6, PEG3, LSM7, SSTR3, TUBA4A, TGM2, DEPP1, RPS14, EML6, MEA1, GAB1, U2AF1L4, INHBA, AKAP6, KCNIP2, SLC37A2, IGFLR1, RPS3, BASP1, BMAL1, RPL19, SEPTIN1, FAAP20, CCL26, LSP1, S1PR5, APOE, MED12L, RPS27A, FGF13, DMXL2, HAS3, SLITRK6, PTPRG, MRM1, RPL3, RPS19BP1, HP, RPS13, CRELD2, RRAS, AIF1, CLN8, ABCF1, NSUN5, TENM4, HNRNPM, KIF5B, MUSTN1, DUOXA2, IL18RAP, RPS3A, DCUN1D5, TEX12, SPIRE1, SMARCE1, RPS28, MRTO4, ATP4B, TRIM37, RBMX2, ADIRF, CRLF1, SLC8A1, RPL22, SHISA7, CLU, VIPR2, CCR8, RCOR3, SDHAF1, UCP2, SERINC2, DAB2IP, RPL18, SPIC, GPANK1, MEOX2, KLHL6, ALG13, SYNGAP1, NAGK, GPATCH2L, NBEA, FGF16, NR2C1, COA8, CLDN1, PTPRB, IL1B, ANO9, F12, CBLC, S100A4, ATN1, TTF1, ZC3H7B, OSR1, LGALS1, PIGL, MRPS15, TMEM150B, CCL5, DES, RPL37A, RPS17, GPR171, EIF2S3, SH2D2A, CFI, ENAH, DEK, BCL2L15, ESPN, CDH17, PSMB8, MPDZ, POLR2J, RFTN1, TIPE3, TNF, RPL39, EMP2, TREM2, RECK, C1QTNF6, EIF5B, ZCWPW1, CDC50A, EIF5, PTPN23, TSC2, DPCD, CWC25, FCER1G, TEX11, ARL5B, TXNDC5, CLASP2, NUCLEOLIN, ASB9, DCBLD2, PARVA, SCN2A, IMPA2, RENBP, RPS10, GNA14, MOB2, C1QC, ATP2A3, PPIH, THOC2, NACA, ENPP5, S100A14, RANBP1, ARID4A, KCNN1, FBN2, RGS9, PSMG4, ITGA1, SNCG, INO80E, EAF2, RAP1GAP2, RPL13, CHMP4A, NKD1, TIMM17A, LMLN, ARPC1B, S100A13, PPP1R14B, EEFSEC, KRT7, SIVA1, SKIDA1, PCDHGA3, LTC4S, EIF5A, TNPO1, TMSB10, SMIM5, CCDC88B, PSTPIP1, FCGR2B, BLOC1S2, FKBP11, SLC38A4, PFDN6, JAZF1, SPTB, WDR89, DRC11, ATP9A, KCP, DENND2C, PGA5, MCEMP1, KLK10, SVEP1, PTMA, ATF4, RUFY2, AKR1C4, SLX9, ABCA2, MPRIP, BUD23, PLXNA4, IFITM10, PNOC, DCC, TAF10, POLR2G, SCN8A, FBL, ATP11A, LY86, TOR4A, AGTRAP, KAT2B, CAPN5, RPL37, SLC6A12, HIF3A, PYCARD, KLF9, NPAS2, DDX10, SSC5D, SHISA8, CPD, CD36, MARCKSL1, MCM5, ZFHX2, WNT4, TPM2, NME1, PSME3IP1, ZDHHC20, MADCAM1, EIF3D, SNX22, TNFRSF18, CLEC4G, WDR35, ADM5, CYP3A4, MYO7B, NDUFA7, POLD2, NYNRIN, ACTN3, GFI1B, DIS3L, DTYMK, ITGAX, EBAG9, BSN, RPL8, TIPE2, GSDMB, TMIGD2, DROSHA, PES1, HMGA1, ZNF214, KANSL1L, EFHD1, RPS23, MBD5, SHANK2, FSTL5, IFT80, CD101, RIPOR2, GTF2A1L, ARPC3, RGS19, BATF3, RPL27, CCL17, ITGAD, RBM25, PRPF31, SLC35B2, PPP3CA, PSMB10, ERLIN2, SMOC1, CALD1, RPS24, FBLIM1, TIAM1, RPL6, PRRX2, CTSL, CMSS1, FAU, ZAP70, WIF1, REXO2, HOXA6, EIF2AK2, RBIS, AHDC1, DDT, SRM, BICC1, RPL32, UBALD2, ASMT, MAP2K3, HEATR9, NPR2, AKR1A1, EGR2, RPL10, HPN, TDRD10, EML5, IL17RB, PRPF38B, RPL29, RPS21, STMN1, MATK, ZNF239, RFX7, PLSCR4, RFC2, ZMYM4, IGF2BP2, SLC25A24, MICAL1, NPTX1, CD247, IQSEC2, SMIM32, GRIN2C, ARHGEF40, TRIM9, EIF3H, SPTLC3, FZD5, COL9A2, TRAK1, FAM185A, DOK2, CBR3, SETBP1, NCF1, SLC25A26, NEU1, GALC, BHLHE40, DDX27, MDK, EIF3G, EEF1B2, C1QA, ACTR3B, SLC16A3, ALB, SIGLEC10, DNAJB11, BCL11B, SH3BGRL3, NPAS4, GBP5, USP13, BID, CRB2, PTPN22, RPL12, MTURN, TRIR, EIF3M, ATP1B2, FST, TM4SF5, DLC1, CLSTN1, RPL22L1, S100A9, C1QL3, STAM, RUBCNL, JAML, GLI3, NDUFB10, KLF5, NFKBIE, CERT1, TNIP2, FCHO1, RPL35, GPR35, PRSS2, SLC25A27, LRRTM2, HSPA1A, UTP3, TMEM160, FGR, DBNDD2, CFD, UBXN1, ZNRF3, RPS9, CASZ1, UBALD1, BAX, LYAR, HECW2, DNAH10, FGA, SNRPB, PALM3, MTCL3, DHRS9, NRCAM, SORCS3, MTFP1, COL11A1, NFXL1, PPAN, ALCAM, PREPL, PTPN18, TNFRSF4, SNAP91, TMEM256, NPHP3, TOX2, LGALS3, CASTOR2, SERPINA5, GUK1, CALCRL, FRAS1, ZC3H10, UBE2L3, RASSF5, NHERF1, PTPRM, NCR3, IFRD2, NOL4L, NID2, ZKSCAN4, ASB2, UEVLD, ENPP6, RBM34, SEC61B, POLK, CACNA1B, TPSB2, RPL5, LRRC25, EEF1D, SPON1, UNC13D, DNASE2, NCAPG, VTN, THRSP, CLDN12, SMOC2, RPS11, TNFRSF17, EMP3, SSR4, SLITRK5, WDFY3, TMSB4X, NPM3, EEF1G, KNOP1, REX1BD, BCL11A, DENR, SEM1, MFSD6, UBE2E2, GSTO1, THTPA, PAGR1, TREML2, MAP3K21, RPLP0, RPLP2, ZC3HAV1L, SLC6A1, GALNT6, ACTB, FAABTP, CCL4, PSMA6, CMC2, IGF2R, METRNL, RPS15, GLB1L3, LATS1, PPP4C, H1-10, FYB1, SLAMF9, ALDH5A1, SLAMF1, PLD4, DOC2B, ZNF432, IFIT5, DYNC1LI2, NAA10, TAFA4, UXT, AQP7, MSC, NAPSA, ANGPTL4, SEMA7A, PMF1, CCL19, ALKBH4, ORAI1, SNRPA1, P2RY11, TNK1, FADS3, CIT, ZNF532, CKB, RPL36AL, TRAPPC6A, COL8A2, NRXN2, SURF6, TYROBP, SLC7A10, GNG12, ACTG1, SMIM11, EIF3B, ATE1, ST18, ANP32B, SGTB, TRMT44, TMEM11, UBL7, CPEB4, FTL, SGSM1, SIGIRR, TALDO1, HBB, MPHOSPH8, ZYX, PINX1, HMCES, MYO19, PHF5A, BANF1, SGCD, ARID5A, S100A1, RMI2
